Paper: PMC5505003
Gene lists read by software from the paper's tables and supplementary files (Rummagene). Names were converted to human gene symbols, whatever the organism studied; row order is not kept.

Column: zjev_a_1313091_sm3259.xlsx-Blad_1-Supplementary_Table_2_-_List_of_unique_proteins_identified_in_EVs_isolated_by_the_Vn96-peptide
Caption: Suppl_Table_2.xlsx  Click here for additional data file
Genes (110): XYLT2 HBA2 PRADC1 F10 C1QB NCR3LG1 SLITRK4 CXCL12 FDX1 ST3GAL1 GCNT2 OAF TNFSF12 C2 GAS1 VWF CDH22 KAZALD1 ATF6B HSPA9 ST6GAL1 GNPTG VWA7 CHST3 ENTPD6 HADH TFRC ISM2 HS6ST2 HPR CDHR1 EPHB6 VLDLR RTN4R ERV3-1 PROC HIBADH TIMP3 PAM PLOD1 NRP1 B4GALT4 HYOU1 PLOD2 NRXN3 CRHBP APEX1 TCN2 FGF9 PGRMC1 ACADVL ENPP2 C1orf56 THBS4 ADAM22 FURIN SEMA6A LRP11 FSCN1 ADGRL2 FMOD OMD CLUL1 DLD TMEM132A IDUA RTN4RL1 TST MAN1B1 SIL1 ENG LILRB4 MAMDC2 CS ANGPTL3 HBM FREM1 SEMA3F IGFBP3 SRGN PCDHGC5 INHBC CRTAC1 CLSTN3 C8A PCDHAC2 ACADM JMJD8 ABHD14A-ACY1 PCDH18 LGI2 PLA1A ABI3BP PRDX3 FSTL4 SDK1 DIABLO B3GALNT1 SEMA6D PCDHB5 MGAT1 SNED1 HAMP GALNT7 ST3GAL4 B3GNT9 GALNT6 SET SHBG PCSK1N

Column: zjev_a_1313091_sm3267.xlsx-Blad1-Supplementary_Table_5_-_List_of_abundant_proteins_identified_in_Evs_isolated_by_Nv96-peptide_and_the_effect_of_NP40_on_the_abundancy
Caption: Suppl_Table_5r.xlsx  Click here for additional data file
Genes (35): FBLN5 DSC2 MVP GAA NUCB1 ANTXR1 CRNN APOE PRKCSH TWSG1 CADM1 CLEC14A NEU1 LUM EFEMP2 SERPINA4 COL18A1 PI16 GOLM1 BGN HEXA SORT1 ENPEP CDH16 C5 CDH15 AOC1 QPCT FGL2 ITFG1 C4A CFB PCDH1 MSLN RTN4RL2

Column: zjev_a_1313091_sm3248.xlsx-Blad1-Supplementary_Table_1_-_List_of_unique_proteins_identified_in_EVs_isolated_by_Ultracentrifugation
Caption: Suppl_Table_1.xlsx  Click here for additional data file
Genes (211): NCK2 PCNX4 RAPGEF3 GOLPH3L PAFAH2 INPP5E LRSAM1 SLC12A2 IFT27 CCDC25 PGAP6 TNNC2 SLC22A23 PPP1R21 EXOC3 SEPTIN8 EXOC6 IFT74 LCK ATP2B4 SDCBP2 VAC14 MRGPRF SLC9A3 SMIM22 TMC4 NUDT9 SNAP29 CDH2 GSK3B MAP4K3 TYRO3 LZTFL1 CC2D1B UPK3BL1 PTPN6 AKAP7 ADO HIP1R DEPTOR LRATD2 RICTOR SNX27 BBS9 DLK1 ATXN10 KRAS DENND2D DNAJC7 TTC21B NIPAL2 WASHC4 NBEAL2 WDR48 PSEN1 MINDY2 JAM3 PNKD ANKRD13A SEC23B CPNE5 RHOD TFF2 RHOQ ARFGAP3 EDF1 OTUD7B FAM177A1 PIK3C2G DAAM1 AKR1C2 PIN1 SIRPB1 STXBP1 EFR3A TBC1D13 GNAS COPE NEGR1 RNF114 F3 SLC15A1 CAMK1 MCF2L RAB33B STX11 DIP2A FBXL20 DLGAP4 PPM1B ACSL3 CLCN5 ITGB1BP1 NGFR ATP6V1C2 LGALS8 DOCK1 SYTL5 CYFIP2 PLSCR4 SGSM3 TMED7 VPS13C AP3M1 CYRIA RALGAPA2 ZFYVE19 DCUN1D1 TBC1D10B SRGAP3 HS1BP3 DNM1L NOL3 SLC44A1 UROD STUB1 RPL28 RAB34 PDE12 TMED9 AGA ANKIB1 MAPK13 RPL27A REPS2 WDR72 RAB12 VILL LMTK2 FKBP3 UAP1L1 CLN3 TAOK2 MTOR PARD3B WDR35 NPC1 CACYBP SLC52A3 EEIG1 PRR15 WDR37 SLC38A7 ENTPD3 PARVA PPP1R16A BZW1 SLC19A3 KIFAP3 SELL RSU1 TXNIP RILPL2 COPS5 TTC39A REPS1 CILK1 COBLL1 ARHGEF1 DPYSL3 EHD3 CNBP MFSD1 PDCD6 ROCK2 ABHD17C CLDN19 CYS1 SMIM1 SRGAP1 CFAP20 EPPK1 LSS GPM6B GRK6 EXOC6B TCAF1 SNX33 PGCKA1 MMRN1 CNOT12 FBN1 PACS1 LMO7 PIP4K2A MICALL1 COMMD8 RALGAPB HOMER1 ROGDI RAB11FIP5 VPS18 CDC42BPA PHACTR4 PIK3R1 PRKG2 STEAP2 PLEKHF1 NTPCR RHOBTB3 ABR TRPV5 GNAO1 SIGIRR CUL3 PRDX4 PLCB4 TNFRSF10C VPS9D1 CASP7 RPS23

Column: zjev_a_1313091_sm3223.xlsx-Blad1-Supplementary_Table_4_-_List_of_all_identified_proteins_in_the_second_proteomics_experiment_Figures_3-4
Caption: Suppl_Table_4_r2.xlsx  Click here for additional data file
Genes (1969): XPNPEP1 ACP2 CD58 LAMC2 SERPING1 FAM151A ARPC5 NIBAN1 PSMB3 GIPC1 LY6D UEVLD STK25 MAMDC2 PSMA6 RAC1 MUC20 UPK2 DPP3 MYO5A MXRA5 BRI3 CDH6 TSKU PSMC1 EFNB1 SERPINA10 RNASE7 LANCL2 ARHGDIA SGSH HSPB1 FKBP1A PAEP COTL1 SERPINF1 KPRP SEMG2 SNCG NAPG LGALS3BP NCAM1 SERINC3 APMAP TKFC PCNA AOC3 SLC47A1 PCBD1 RPL12 PEA15 FBP2 MIF PHGDH TSG101 PRSS8 PCMT1 RPLP2 AIDA MADCAM1 GLIPR2 IVD CD55 SLURP1 EFEMP2 SLC13A3 ARF5 SERPINC1 CP SERPINB10 GAPDH DECR1 EXTL2 CLNS1A LIPG ORM1 GLOD4 CDH13 TMC4 BLVRB LAMB2 SYTL1 TIMP2 CDH15 IVL PAXX ENOSF1 DARS1 FLOT2 PPP5C MDK COPG1 PROZ PTPRG THSD7A GPX4 VPS37D ARF6 G6PD EFTUD2 ELSPBP1 PGM2 NUCB1 BKGD CA6 RAB13 B4GALT1 PROM1 PODXL2 ARRDC1 SPAST ERP44 NIF3L1 CAP1 HRG FAH PZP LSR ASRGL1 SRSF3 HGS AHSG ANXA13 ZCCHC12 CALML3 ARPC3 RRAS2 S100A14 PSMC2 ARL13B FN1 TMEM192 GPC4 RAB27A PPP1CC SUCNR1 UCHL3 HPD GART CBR1 PSMB7 GALC FOLR1 CCT2 UBA6 SERPINI1 DPP4 RRAS CAB39 RAB39A PPP1CB FCN1 KCTD3 MFGE8 NRP1 NACA KRAS NCSTN UBE2L3 CAT AASDHPPT COL6A3 SDF4 PSMD8 DCUN1D1 PKD2 HSPA5 VTN EPX HTATIP2 STAM2 ITIH3 GLA PTPN13 NAP1L1 PRPS2 ORM2 SOD1 TTC9C LAMTOR1 H4C1 ELFN1 PLBD2 SH2D4A HINT1 ANXA1 WDR1 PGK1 TOM1L1 FBN1 PROM2 HMBS SPARCL1 DKK3 CHMP6 CORO1B PHPT1 CPAMD8 PADI4 GLTP SLC5A1 SERPINA7 PRDX2 UPB1 LAMTOR2 LRRC19 VPS28 PSMD9 SCEL RUVBL1 RPL27 VDAC2 ADAMTS1 RAN PSCA CPN2 AKR7A2 MAN2B2 CAPG CPNE3 ADSS2 NQO1 ALDH8A1 TWF1 SPRR3 FGA GOT1 RAB43 ACP3 KLK3 PEF1 LMNA GSTM3 PM20D1 BHMT SLCO4C1 EHD1 MTAP MBTPS1 DSC1 ASPA CHMP4A PSMB1 FDPS LOXL2 PNP NCKAP1 FUCA2 AZGP1 CLCA4 GLYAT CPNE1 CHST14 CD47 KCTD12 RAB8B DYNC1H1 PSMA1 DDAH2 SPINT2 RUVBL2 SCARB2 CLDN23 AARS1 LPA CFD PGP ACTB UNC5CL HEG1 LRP11 MED20 SEMA5A CSF1 SAMM50 ACAT2 AQP2 AGRN CCDC88C SLC15A2 ARL3 CAPS FGG MEMO1 F9 SLC35F2 VAMP8 TGM3 C7 GOLIM4 CPQ AXL AP2B1 LANCL1 GINM1 BAIAP2 RPS19 EEF2 MITD1 SYPL1 UNC13D AIFM1 ATP6V1C1 KRT6B ADIPOQ PSMB6 NT5C2 ITLN1 ERAP1 SCPEP1 GLO1 COL18A1 KPNA4 PRSS35 TUBA1B PTMA DLST RBBP9 STAT1 VAT1 SPAG9 GCLM REG3A ADGRG1 MSLN EZR VIL1 SFRP1 CKB PSMA7 XRCC6 ESAM PAFAH1B1 NT5E ITIH5 SNF8 TDRD7 COPS3 PACSIN2 PITPNB TCP1 ABHD17C NARS1 VWF CES2 FABP1 AHCY GRK2 USO1 ITGB5 HPR CNTN1 MATN4 ATIC PITPNA CARM1 PVR CCT3 LAP3 MUC6 PIN1 CEACAM1 VWA7 EVA1B TSPAN8 PTPRK APOL1 NPDC1 FCGR3A CBR3 SLC22A5 AP1M1 CHD5 PSMD2 TMEM176B ISLR DPEP1 FIBP CYSRT1 HLA-A PRH1 GP1BA CLSTN3 SORL1 PSMD11 DSC2 AMY2A UBA5 SLC25A46 SDCBP2 FAM234A CD320 ARHGDIB ARG1 ATP6V1D TMEM176A CNP CRISP1 ERAP2 DCN RHCG SLC11A2 GALM SVIP SEMA4B DCXR PSMD12 VPS36 FLOT1 QSOX1 TC2N MAPK1IP1L PARK7 EPCAM NUTF2 WASL ITIH1 PLEKHA7 PRG2 SYNGR2 ACAA2 FURIN MAPK14 DNAJB6 STXBP2 CALML5 ACE LTF TMEM132A ADGRL2 APOH B3GNT3 CDC50A IGFBP3 SYT7 FAM177A1 SEC13 PSMC3 RPIA MSMB ACE2 NAGK LGALS3 STAT3 PSMB2 ATP1B1 FAT4 C9 HID1 CAB39L H1-0 LGR4 NECTIN4 GYPA LPAR3 SMS PTGES3 STIP1 ADAM22 YES1 ACMSD MYO1B PTBP1 CNDP1 SDK1 PTPN11 CPB2 CLIC1 SERBP1 HEBP2 PIK3IP1 CMPK1 RAC2 ANK1 DDAH1 CCN1 ATP6AP1 ADH6 GGT5 PSMA4 RPSA ALDH4A1 CRYL1 CTSV TSPAN9 NCF2 TXNL1 TOM1L2 SLC44A4 LGALS7 TMEM106B GNA14 MON2 SDSL DPYS ACO2 NPC2 ANXA4 HLA-C VPS4B SORD BST2 COL15A1 SPTAN1 DRC9 UBA1 SH3BGRL3 MBP KRT76 CD82 LZIC HEXA SH3KBP1 SLC35F6 MFAP4 PDCD10 F2 MXRA8 EEF1A1 CD151 FGB SEMA3C HIBADH GBP2 CST6 HNRNPK DPP7 MNDA ATP9A SCIN KYAT3 SERPINA4 RPL30 QPCT ATP1A1 ARHGAP1 UGDH JUP CLIC3 GPD1 FSTL1 CD93 NPL S100A16 LCK HK1 F12 PON1 C1R STXBP3 ALDOA MIEN1 PCDH1 SMR3B HNRNPA2B1 PLOD1 POLR2H PACSIN3 SEMA4A GAS6 RAB2B ST3GAL6 IMPDH2 PGLYRP1 PSMB5 RHOF MARCKSL1 UBAC1 NAXD HBD MCAM MTPN CRLF3 PDGFRA DCPH1 LRRN4 B3GALNT1 KRT2 HP EML2 ARPC1A THBS4 ADAM9 CSNK2B SLITRK4 FXYD2 DSTN EPHB6 HGD FGFR2 SELENBP1 CTSG B4GAT1 ATXN10 PGLYRP2 UFC1 CLEC11A RHOB MELTF CTSH ENO1 RPL9 PSMD10 GIPC2 MAPRE2 CIB1 SERPIND1 PCDHA3 NGFR VDAC1 RALB HSPA13 PLAU TTYH3 SERPINB12 LMBRD1 PPT1 SCARB1 GNPTG CIAO1 SFPQ EEF1A2 LDHB KLK1 GFUS FBLN1 GSTA1 AP1B1 CNTFR SERPINA1 GSTM2 MRGPRF NUDT4 CORO1A SLC25A3 B3GNT2 PLS1 CA14 DNAJB11 SCRN1 TMEM106A WBP2 OGN GSTT1 TBC1D10A PHYHD1 CDSN RNASE1 RPS3 CD2AP ATP6V1H SCAMP2 CLU ISOC1 RPL22 UBTD1 PLTP MPO PAFAH1B2 MANBA C1S SERPINB5 APOA4 AKR1A1 THSD4 ADPRS IRGQ B4GALT3 ARSB ALOX5 ACTR1A ITGA3 CDC50B ADK C1QA IGSF8 PROCR PPIC ANO6 PBLD BPGM THY1 BPNT1 TYMP MYOF ITFG1 PFKM AZU1 CADM4 FCER2 FBLN2 LRG1 ESD TGM1 APOA2 GBA1 PARD6B SLC52A3 FLNC ITGB2 AGT ADD1 EEF1G ALDH6A1 C4BPA GPRC5B GLUD1 LDLR PNPO BTNL3 CTSB RRBP1 HYAL1 ACAA1 CSTA ACY1 CASP14 HBG2 ASS1 CHMP1A RPS13 SH3BP4 HSPA8 CLSTN1 SLC49A4 ALDH7A1 MAN2A1 MAN1C1 ECI1 C2 MSRA COPS8 EPHA7 DSC3 APPL1 FH GPHN TPT1 POMGNT1 CPVL AFM BROX MUC13 STUM VMO1 RAB18 HADH RANBP1 CSPG5 GAMT EPS8L2 GPX3 LYPLA1 MPI BPI MAL2 NAXE GDA BAIAP2L1 ATP5F1B CTDSPL FLRT3 EPHX2 MMRN2 CLDN11 RETN MUC4 SECTM1 EDA HSPA4 CRP GMDS ROCK2 FBLN5 HMCN2 CA3 ATRN RAP1A HNRNPH3 S100A11 SMIM24 PRXL2B LAMA5 ZDHHC20 TXNDC5 CLIC4 GPD1L PDLIM5 OLFM4 XPNPEP2 NCCRP1 JMJD8 COL6A1 TPI1 ATP6V0D1 EHD3 DST RAB2A VPS37B EDF1 NIT2 SLC17A3 TFG PLA1A ARPC2 TSPAN6 LYVE1 CRIM1 TMT1A CDH1 BCR BAX VTA1 SLC4A1 EDIL3 GDI2 LMO7 TFRC MB ACTBL2 C1orf56 PSMA5 APCS VPS25 AKR1D1 PAK1 RBP4 COPS6 CYSTM1 H6PD ABRAXAS2 UGGT1 PRNP MAP2K3 ST6GAL1 HBZ A2M FBLN7 ATP6V1B2 CD9 PGLS TSPAN2 C1QTNF5 KHK LGMN OXSR1 S100A8 LAMP2 CMBL ICAM1 XRCC5 PCSK1N FRK KRT18 SLC22A6 ATP5PO NID1 PDZD7 SLC16A1 ATP6V1C2 SFN DDB1 PODXL MPST KRT32 GOT2 THOP1 GSTZ1 ARPC1B SPP1 CD14 GNAO1 RHOC UPK1B GDF15 MYO1D ALDH1A1 STX12 FAM168B SLC1A1 PDIA6 MVP STX3 USP5 UBXN6 KRT19 SMPD1 BGN GALE BDH2 CTSS IDS HS6ST2 PITHD1 CPM ANTXR1 TGM4 PKP1 ALDOC EGF KAZALD1 LYPLA2 ELOC LGALS1 EPHB4 CAPN7 PLIN3 YOD1 TXNDC16 SERPINA6 TMEM256 SLC26A4 SUGT1 PSMB10 ENDOD1 PRCP SPPL2A TPP1 LTA4H MTHFD1 MAN2B1 TWSG1 KIT SERPINA5 S100A4 CSE1L ARL6 HSPA1L BIN1 SRPX2 KRTAP3-3 CADM1 SERPINF2 SOD3 AKR1C2 APPL2 ATP6V1A OS9 PCBP1 APBB1IP ANPEP NPR3 BHMT2 EIF3K NIT1 GPR180 KATNAL2 CSK YWHAE SLITRK3 EIF2S1 PRMT5 RENBP GPM6A ACADVL RAB32 KRTAP3-2 KRTAP11-1 CLDN2 LYPLAL1 SAA4 GPC6 PAFAH1B3 FMOD NELL1 GDI1 SERINC5 IDH1 TWF2 MIOX PDXK LAIR2 RYR2 PYGL COCH TXNDC17 BCAS1 GRHPR RAB25 BLMH SERPINB3 PSMA2 NUCLEOLIN GAS1 CPZ PLEC KLKB1 ARPC4 SCAMP1 TLR2 PGAM2 RALA DCTN2 SLC44A1 TNFSF10 POF1B SLC31A1 PPM1A DAG1 CPNE2 GANAB SERINC1 CAMP GPC3 PPIB SPTB ACSL4 VWA1 HTN1 RPL10A TMEM63A FERMT3 GET3 NEU1 EEF1D EPB42 GOLGA7 DBNL MGAT1 ABI1 IL1RN MUC12 C1QC A1BG UPK1A PPP1CA ASAH1 C8G GBP1 DEFB129 TMBIM1 NAGLU SOD2 PELI2 HSPA2 PPA1 GMPR2 SLITRK5 CAPN1 UBE2V1 MASP1 SNX9 RAB23 NAAA DENR FBXO7 POLR2A MLPH ZBED8L SCAMP4 CPPED1 CUBN HAVCR2 NECTIN2 PSAT1 PSMB4 ADGRL1 VCAM1 EIF4H EPS8L1 MASP2 FCGBP RAB3B CRIP2 CLIC6 GNAI1 SUCLG2 HEBP1 ATP6V1G3 HPN CDH19 P3H1 LAMTOR5 CRKL TSPAN3 SLC17A5 PRDX5 CLDN3 HGFAC TM7SF3 SLC3A2 SELENOF LDHA TOM1 PAPPA2 COPS5 CC2D1A ENPP3 COL12A1 DLD GAL STARD10 COMP PI15 NRAS PDGFRB CD177 SDC4 SSH3 DSG2 CYB5A PTPN6 CCT7 DCHS1 ATP6V0A4 RPS14 PIGR CD44 DSP TCOF1 CRK TPMT LCP1 CORO1C ANXA9 TNPO1 TANGO2 SUB1 GRN PSEN1 CCDC178 SULT1C2 KLK7 LHPP PLXDC2 DPT LIFR AKAP7 ZFYVE19 NME1 ANXA3 FN3KRP KIF5B ELANE USP14 UQCRC1 SLC7A8 QPRT BACE2 ITM2C ACY3 TTR ADH5 RPS11 IGLL1 GNG12 CDHR5 ALAD SUSD2 HNMT HIBCH C16orf89 TRMT112 GM2A KPNB1 TIMP1 DNAJB2 MMP9 FCN3 CHID1 C1orf116 PUDP TGFB1 IFI30 SLC38A10 GGT6 PI16 GRB2 NPHS2 MME PLSCR4 FLT4 MUC1 CBX4 PDCD6 UBL3 CRNN RTN4R C5 ILF2 PTK2B PCCA RAB5A CILP2 ISM2 RAB7A STK26 ACADSB NDUFS3 POLR2E TXN BBOX1 CTSA FNBP1L CA4 LAMB3 MVB12A HDHD3 PRKCI SERPINB4 NHLRC3 C8A CCT5 FTCD TCF19 OTUB1 TMEFF2 MAPK3 NAP1L4 CLDN10 BCAM SMPDL3B HNRNPD LTBP2 GPS1 PYGB CHI3L1 GATM CHMP1B TMEM52B RHOG ARSA ATP6V1B1 ENPP6 VCP HTRA1 GYS1 CCT6A UCHL1 CSPG4 IGFBP7 CDH5 B2M ACP1 LAMP1 NOS2 CRISPLD2 AMY2B PALS1 ATG5 ADGRF1 LAMC1 CUL1 ARL15 HLA-F NIBAN2 TTLL12 CD248 CHMP4C TSN ENTPD5 AP2A1 IDH2 PLOD3 SLC5A12 CCNY DNAJC11 APOD WIPF2 YWHAB RBP5 AMBP CUL3 CCS RNPEP PTGDS GCA NSF APEH WDR77 DERA MFSD1 ADRM1 EPS8 NQO2 PEX11B ENTPD6 PKM FBP1 SNX12 PSME1 APOE DUSP3 GAPDHS TGFBR3 SNRPD3 CNFN PREP FCN2 NHERF2 PTPRJ CDHR1 GPM6B AOC1 TRIM47 P2RX4 CTSZ SHBG UROD PCDHA4 RAB10 PAK4 BSG A2ML1 ST3GAL4 NT5C PSMD13 PPP2R2A PIP5K1C PRB2 DNPH1 USP6NL CACNA2D1 GLUL IGFBP2 EPHA1 RABGGTA FGFR1 SERPINB6 LRRC57 GOLM1 EHD4 F13A1 NHERF1 SLC46A1 KL SAT2 CHGA SLC36A2 C11orf52 HABP2 PPP1R7 ARF4 DNAJC7 PRKAR1A EVPL DMTN TMC5 GNB1 FSCN1 PSMC6 F11 PCOLCE DOP1B GGACT FILIP1L PSMD3 MUC5B SLITRK1 GLG1 TMED9 NAALAD2 AQP1 PROC NRP2 ACAT1 PFN1 GSDMA VAMP5 AKR1C1 GALNT18 VCL PSMB8 ENG SMC1A NEO1 PIP4K2C LRRC15 SNRPD2 FASN ENTPD2 STC1 TMEM59 DDC MMP2 TPM1 PEPD ATP6V0C GNAI3 CLEC14A EGFR GDPD3 CDHR2 SLC22A2 OGFOD3 SIL1 CD84 TRIM23 RARRES1 RPS12 TTLL4 PLSCR1 QDPR FAM168A APOM RAB21 CEMIP PPME1 RARRES2 ATG3 SLC26A2 S100A9 LRP2 HAL STRAP CD5L C6 APOB ART3 PSMD5 KCP GALNS PLA2G2A CHMP3 ADSL HGSNAT PPT2 AP2A2 EPHB3 NF2 SNRPD1 PM20D2 KIAA0319L SCUBE2 RPL11 DNASE1 PSMD7 CPNE8 MGST1 RAB5B ANXA11 C4B PSAP ADD2 CYB561 PRSS3 UBE2D2 PICALM CAPZA2 ABHD14B JCHAIN ROBO4 MVB12B IFT25 AMN VASN NPR1 ITGAV EIF6 CTDSP1 CTBS DNAJA1 TARS1 PTPRO RDX GNAT2 COL5A1 ALOX15B RAB1A COL4A2 ICAM2 VPS35 RTCB TTN PLBD1 LMAN2 OLR1 APLP2 STK24 SLC36A1 NHLRC2 PDCD6IP PFAS GPC1 SLC5A8 ACTR2 KREMEN1 ACAN NID2 MEGF8 GUCD1 PGC GBE1 PTTG1IP CD63 PCDH19 PDXP SPOCK2 PA2G4 RTN4RL2 PDZK1IP1 TBCK KYNU LYNX1 FSCB AMY1A PSMF1 ECHS1 ITCH HSPA9 EPB41 YWHAH CFB CYB5R3 APP ANXA7 PSMA3 PPP1R21 BCHE DPYSL2 GPRC5C PSME2 KIRREL1 ITIH2 B4GALT4 NAGA PSMD1 RAB34 ADAMTSL2 C8B STK11 APOC3 FKBP15 DNAJC5 IL6ST SCN3B LUM CRTAC1 CPE CS RHEB PFKP TUBB8 HINT3 ATF6B KIAA0513 S100A6 ICOSLG LYN SRI FGL2 PLA2G15 PAM ATP12A B3GNT8 LIPA MATR3 ENPP7 PCDHB2 GGCT IST1 ARL8B CANT1 LXN ULK3 PTPA HRAS PCDHA12 EFEMP1 SLC22A8 RPL18A SERPINE2 FABP3 RPS16 IDE GPLD1 PGM3 ANGPTL3 YWHAZ ENPP2 PIP ASPDH ECHDC1 SCRN2 CST3 MDH1 ANGPTL1 BASP1 PCDHGC3 BPIFB2 PGM1 HDHD2 GLRX SLC23A1 SPR FREM2 NEDD4L NPM1 KNG1 TF HLA-DMB TMED1 ARL8A GSTO1 ZG16B HBM STX7 UPK3BL1 ADAM10 ATP6V0D2 DCD RPL23A NAMPT ABHD14A CA12 UMAD1 ZC4H2 CDH16 TREH PROS1 VPS26A C4A P4HB S100A10 BLVRA SLC13A2 THBD CD46 SMIM5 TKT UMOD MAPRE1 CSRP1 RAB27B COMT TSPAN1 CD81 PLD3 SLC22A12 HPGD PLEKHB2 RAB5C FREM1 TPBGL CAPN5 ACLY ZDHHC1 UQCRC2 VPS9D1 PLA2G7 ALPL RP2 CRYAB MDH2 FN3K SORT1 BPNT2 HBA1 F10 ALDH9A1 CCT6B CD59 PPP6C CIAO2A GGH CLUL1 COPS4 BTD SLC22A11 SHPK SNX18 ELAVL1 WHAMM DDR1 RPS18 TLR3 ENO2 CRABP1 ENPEP GUSB LAMTOR3 SIAE VAMP3 PLSCR3 ITM2B ALDH2 PRDX6 RAD23A LYZ VPS37C MARCKS GNS ADGRF5 RHOA FUCA1 MLEC HMCN1 KIF12 MRI1 CFL1 RPL18 MINPP1 CDH3 YKT6 GP6 B3GNT9 LCN2 SDC1 PRPH CA2 CHMP2A RO60 BPIFB1 PRDX1 COPB2 ELMO1 CTSD SNRPE YWHAG CD300LG VDAC3 TPST2 MSN HSPD1 C1QB SGTA MAT2B RNH1 SMIM1 PTGR2 APEX1 DYRK2 SLC15A1 SEMG1 CD109 CHMP5 CXCL8 ECM1 SLC2A2 SNAP23 APRT TGFBI GMPR MUC7 CTSC SPTA1 DNAJB1 CSTB ITGB3 PKLR RAB14 UBTD2 CTH HBG1 WARS1 KMT2C IDUA PRKG2 PGD GPX1 ALDH16A1 ATP6AP2 CRABP2 RAP1B HDDC2 RNASE2 MMP7 STOM DNASE2 UGP2 GAA NOTCH3 HSPG2 DNPEP RACK1 TMED10 CCT8 YWHAQ LCAT PFN2 PLP2 AHNAK PEBP1 TALDO1 RNASET2 RPS21 HPX FAM3C ITLN2 PSMD6 SERPINA3 CEACAM7 GNA13 VASP RIPOR1 PTER RPS20 CALR SKP1 PTGR1 TIMP3 NAPSA SLC5A2 CHP1 CEL UPK3A FSTL4 FBXO2 HEXB PLS3 TUBA4A STRADB OMD BID MYO1C GLRX3 CRYZ MGAT2 CAST RTN4RL1 GP5 TMPRSS2 GNAS LBP LTBP1 CZIB CCT4 RGN HNRNPM CYBRD1 RAD23B CA1 SNX3 SLC3A1 SNU13 SLC5A10 FDX1 PGM2L1 CLN5 ITGB8 GP2 GSTP1 EIF4A1 NDRG2 RPS3A HAGH PLXDC1 OSCAR FHIT TOLLIP FGF19 GNB4 SLC2A13 AP1S1 RIDA DBH ALDH1A3 OLA1 PLPP1 RAB3A GMPPA ANXA6 PDCD1LG2 GC CHI3L2 RPS8 CYS1 SMIM22 IGFALS PRSS23 IMPA1 PSMC4 CUTA FAT1 PSMD14 NAPRT SLC44A2 FKBP4 ASL SQSTM1 RPL8 FLRT2 LTBP4 OAF TRHDE NUCB2 NANS GALK1 STAMBP CRYM MATN2 VWA5A PRTN3 SBSN DHRS2 SLC12A3 NDRG1 CLDN5 FTH1 SEC14L2 APOA1 DBI GCLC PDE6C EIF3B CAPZB DYNC1LI1 NDUFS1 COPB1 PPL GNA11 PRKACB GSS DNAJC3 GMPPB DNAJA2 RNF114 FLNA SDCBP GSR TTC38 CAPN2 TPD52L2 STEAP4 HLA-B TFF2 CLEC3B ITIH4 CILK1 ACADM TBCA ZYX CRB3 SLPI SDC2 KLK2 CAPZA1 LPL PSMB9 CREG1 VPS29 PDIA3 EIF3L ADGRG6 GPRC5A IL18BP PSMC5 PPM1B RAB4A PTX3 S100P ATP6V0A1 TXNRD1 PRKCSH FTL AGMAT CETP ATP5F1A CFI ABAT ANXA5 TSTD1 CALU CD38 C1RL PCYOX1 DDR2 CD276 RTN4 SLC6A19 ALDOB SMO PAICS SLC6A14 LGALS8 SLC2A5 PLCD1 CNDP2 ADGRG2
